Paper: PMC5776088 (part 1 of 2)
Gene lists read by software from the paper's tables and supplementary files (Rummagene). Names were converted to human gene symbols, whatever the organism studied; row order is not kept.

Column: Data_Sheet_2.XLSX-Sheet1-gene_accession
Caption: Click here for additional data file
Genes (591): AAR2, ABCA7, ABCB10, ABCG8, ABL1, ABLIM3, ACACB, ACAD10, ACAT2, ACLY, ACOT8, ACSM5, ADAM10, ADAMTS2, ADAMTS4, ADGRG1, ADNP, ADRM1, AEBP1, AFDN, AFF3, AKAP9, AKNA, ALDH1L1, ALDH3A1, ALDH3A2, ALDH5A1, ALDH8A1, ALPK3, ANKHD1-EIF4EBP3, ANKIB1, ANKZF1, ANXA3, AP1B1, AP5S1, APBB1IP, APCS, APOA1, APOL6, ARAP3, ARFGEF1, ARHGAP15, ARHGAP30, ARHGAP31, ARHGAP5, ARHGEF10, ARHGEF11, ARID1A, ARID4B, ARIH2, ARMH3, ARSJ, ASH1L, ATAD2, ATF6, ATG2B, ATMIN, ATN1, ATP6V0A1, ATP7A, ATRN, ATXN1, AXL, BAHD1, BCAR1, BCL9L, BHLHE40, BLTP1, BPTF, BTBD2, C1orf174, C2, C4A, CAD, CAPN3, CASC3, CCN1, CCNL2, CD14, CD163, CDC50A, CDCP1, CDH13, CDK19, CDKN1A, CEP250, CEP295, CEP97, CFB, CHD8, CHI3L1, CHST15, CIDEB, CLDND1, CLMN, CMTR2, CNOT12, CNP, CNTFR, COBLL1, COG7, COL1A2, COL4A1, COL4A2, COL6A2, COL6A3, COL7A1, COPA, COQ5, COQ8A, COX10, CPLANE1, CREBBP, CRIM1, CRTC2, CSRNP1, CTSZ, CYB561, CYP4F2, DAB2IP, DCLRE1A, DCTN4, DENND4A, DENND4C, DEPDC5, DHRS2, DHRS3, DIRAS1, DLGAP4, DMXL1, DMXL2, DNAJA3, DNAJB12, DNAJC22, DND1, DNM1, DOCK6, DOCK7, DST, DTX3L, DUS1L, DYM, DYNC1H1, E2F4, EHD2, EHMT1, EHMT2, EIF3C, EIF3I, EIF4G3, EMD, ERBB3, ERBIN, ERF, ERRFI1, ETV1, ETV3, EXPH5, F2RL1, FADS2, FAHD1, FAM120A, FAM120B, FAM219A, FAM53C, FAT1, FBRSL1, FCMR, FES, FGA, FKBP10, FLAD1, FLNB, FLVCR2, FMNL2, FNDC3A, FNDC3B, FOS, FRRS1, FURIN, FYCO1, GALE, GALM, GAMT, GANAB, GATAD1, GFRA1, GGCX, GLCCI1, GNB1, GORASP1, GPATCH2, GPBP1, GPR137C, GPR155, GRAMD1A, GRK3, GSPT1, GSTA4, GTF3C1, GTF3C4, H1-1, H6PD, HADHA, HEATR5A, HELZ, HERC1, HNRNPD, HNRNPUL1, HPD, HPS1, HS3ST1, HSPG2, HTRA1, HTT, IBTK, ICAM1, ID3, IFI35, IGF2R, IGSF10, IKZF5, ILF3, ILK, INCENP, INKA2, IQGAP3, IRAK4, IRF9, IRS1, IRS2, ISOC2, ITGA5, ITGAX, ITGB2, ITGB5, ITPR1, JKAMP, JMJD1C, JUNB, KANSL1L, KAT6B, KATNIP, KCNC3, KCTD3, KDM5B, KDM6A, KDM6B, KIAA0586, KIAA1328, KIF1B, KIF4A, KLB, KLHDC10, KLHL41, KLKB1, KMT2A, KMT2C, KSR1, L3MBTL2, LACTB, LAMA5, LAMC3, LAP3, LARP4B, LENG8, LETM1, LILRA6, LIN7A, LIN9, LIPG, LMNA, LPA, LRG1, LRP1, LRP10, LRP5, LRWD1, LTF, LYRM1, LYST, MACF1, MAEA, MAGI1, MAML3, MAN2B1, MANEAL, MAP1A, MAP1B, MAP2K2, MAP3K9, MAPK9, MARK2, MAST2, MBD1, MCM2, MDC1, MED16, MEGF8, MEX3A, MGAT4B, MID2, MIEF1, MINK1, MKKS, MLXIP, MMP2, MPP7, MRPL14, MSL2, MTRR, MX1, MYBL2, MYLK, MYO18A, MYO1C, MYOF, MYOZ3, NAGA, NBR1, NCBP2, NCKAP1, NCOA3, NCOA7, NCOR1, NCOR2, NDUFA1, NDUFA3, NDUFA8, NF1, NFAT5, NFATC2, NFKB2, NID2, NIN, NKTR, NMD3, NME4, NNT, NOD2, NOL11, NOP53, NOTCH3, NSD1, NUP153, OAS2, OCRL, OGDH, ORAI3, OSGIN1, OSGIN2, OXSR1, P3H1, PACSIN1, PAPPA, PARP9, PATZ1, PBX1, PCCA, PCGF3, PCSK4, PDIA4, PEAK1, PHF20, PHRF1, PIAS4, PIEZO1, PIGK, PIK3C2B, PITPNM1, PLCB1, PLCG1, PLEC, PLEKHA6, PLK3, PLOD3, PLXNA1, PLXNA2, PLXNA3, PLXNB1, POLR2C, POM121, POR, PPP1R18, PPP2R2A, PPP3CA, PRKCE, PRKCH, PRR12, PRRC2C, PSKH1, PSMD3, PTPRJ, PTPRM, PTPRS, QPCT, RAB3GAP2, RABGAP1L, RALB, RALGAPB, RASGRF2, RASGRP3, RASSF7, RB1CC1, RBBP5, RC3H2, RETREG2, RETSAT, REXO1, RGP1, RHOT2, RIN3, RIOK3, RIPK2, RITA1, RNF168, ROR2, RPL3, RPRD2, RRP7A, RTCB, RTN4RL2, RUNX2, S1PR1, SASH3, SBF2, SBNO1, SCAF11, SCAF4, SCFD1, SCRIB, SCYL1, SEMA4D, SEMA5A, SEPHS1, SEPTIN11, SEPTIN9, SERBP1, SERPINA1, SETD1B, SETD3, SETD5, SETX, SF3B2, SGK1, SGPL1, SH3BP4, SH3D19, SH3GL1, SHANK2, SHANK3, SIGLEC14, SLC10A3, SLC16A1, SLC1A1, SLC29A1, SLC2A4RG, SLC35C1, SLC4A2, SLC7A1, SLC9A7, SLK, SMAD2, SMARCC2, SMO, SMTNL1, SNCAIP, SNX18, SOS1, SOX5, SP1, SP2, SP5, SPAG9, SPATA2, SPEN, SPNS1, SRCAP, SRF, SRRM1, SRRM2, SSX2IP, STAB1, STAB2, STARD9, STAT5B, STAU1, STK3, STK4, STMN3, STRN4, SVIL, SYNE1, SYNPO, TACO1, TACR2, TAF2, TAF3, TAOK1, TAP2, TAPBP, TARS2, TBC1D25, TBC1D9B, TBCK, TCF20, TCF7L1, TENT5C, TES, TEX2, TFEB, TGM2, TGOLN2, THSD4, TJP2, TMEM43, TMX4, TNFAIP3, TNKS, TNRC18, TNRC6B, TNS1, TNXB, TOGARAM1, TOX3, TP53I13, TPP1, TREM2, TRIM2, TRIM28, TRIM44, TRIM47, TRIP10, TRIR, TRPC1, TRPM7, TSPAN15, TTC14, TUT4, TYK2, UBAP2L, UBE2G1, UBE2J2, UBE2Z, UBIAD1, UBQLN1, UBR2, UCKL1, UGT2B4, UHMK1, UQCRC2, USP24, USP25, USP34, USP38, VAT1, VCL, VLDLR, VWA5A, WDFY3, WDR24, WNK3, YARS1, YLPM1, YME1L1, YTHDC1, YY1, ZBTB4, ZC3H14, ZDHHC18, ZEB2, ZFHX3, ZFHX4, ZFP36L2, ZFYVE26, ZFYVE9, ZIC1, ZMIZ1, ZNF235, ZNF250, ZNF264, ZNF281, ZNF318, ZNF358, ZNF394, ZNF444, ZNF503, ZNF830, ZNF844, ZNFX1, ZXDB

Column: Data_Sheet_2.XLSX-Sheet1-gene_symbol
Caption: Click here for additional data file
Genes (599): AAR2, ABCA7, ABCB10, ABCG8, ABL1, ABLIM3, ACACB, ACAD10, ACAT2, ACLY, ACOT8, ACSM5, ADAM10, ADAMTS2, ADAMTS4, ADGRG1, ADNP, ADRM1, AEBP1, AFDN, AFF3, AKAP9, AKNA, ALDH1L1, ALDH3A1, ALDH3A2, ALDH5A1, ALDH8A1, ALPK3, ANKHD1-EIF4EBP3, ANKIB1, ANKZF1, ANXA3, AP1B1, AP5S1, APBB1IP, APCS, APOA1, APOL6, ARAP3, ARFGEF1, ARHGAP15, ARHGAP30, ARHGAP31, ARHGAP5, ARHGEF10, ARHGEF11, ARID1A, ARID4B, ARIH2, ARMH3, ARSJ, ASH1L, ATAD2, ATF6, ATG2B, ATMIN, ATN1, ATP6V0A1, ATP7A, ATRN, ATXN1, AXL, BAHD1, BCAR1, BCL9L, BHLHE40, BLTP1, BPTF, BTBD2, C1orf174, C2, C4A, CAD, CAPN3, CASC3, CCN1, CCNL2, CD14, CD163, CDC50A, CDCP1, CDH13, CDK19, CDKN1A, CEP250, CEP295, CEP97, CFB, CHD8, CHI3L1, CHST15, CIDEB, CLDND1, CLMN, CMTR2, CNOT12, CNP, CNTFR, COBLL1, COG7, COL1A2, COL4A1, COL4A2, COL6A2, COL6A3, COL7A1, COPA, COQ5, COQ8A, COX10, CPLANE1, CREBBP, CRIM1, CRTC2, CSRNP1, CTSZ, CYB561, CYP4F2, DAB2IP, DCLRE1A, DCTN4, DENND4A, DENND4C, DEPDC5, DHRS2, DHRS3, DIRAS1, DLGAP4, DMXL1, DMXL2, DNAJA3, DNAJB12, DNAJC22, DND1, DNM1, DOCK6, DOCK7, DST, DTX3L, DUS1L, DYM, DYNC1H1, E2F4, EHD2, EHMT1, EHMT2, EIF3C, EIF3I, EIF4G3, EMD, EPPK1, ERBB3, ERBIN, ERF, ERRFI1, ETV1, ETV3, EXPH5, F2RL1, FADS2, FAHD1, FAM120A, FAM120B, FAM219A, FAM53C, FAT1, FBRSL1, FCMR, FES, FGA, FKBP10, FLAD1, FLNB, FMNL2, FNDC3A, FNDC3B, FOS, FRRS1, FURIN, FYCO1, GALE, GALM, GAMT, GANAB, GATAD1, GFRA1, GGCX, GGNBP2, GLCCI1, GNB1, GORASP1, GPATCH2, GPBP1, GPR137C, GPR155, GRAMD1A, GRK3, GSPT1, GSTA4, GTF3C1, GTF3C4, H1-1, H6PD, HADHA, HEATR5A, HELZ, HERC1, HNRNPD, HNRNPUL1, HPD, HPS1, HS3ST1, HSPG2, HTRA1, HTT, IBTK, ICAM1, ID3, IFI35, IGF2R, IGSF10, IKZF5, ILF3, ILK, INCENP, INKA2, IQGAP3, IRAK4, IRF9, IRS1, IRS2, ISOC2, ITGA5, ITGAX, ITGB2, ITGB5, ITPR1, JKAMP, JMJD1C, JUNB, KANSL1L, KAT6B, KATNIP, KCNC3, KCTD3, KDM5B, KDM6A, KDM6B, KIAA0586, KIAA1328, KIF1B, KIF4A, KLB, KLHDC10, KLHL41, KLKB1, KMT2A, KMT2C, KSR1, L3MBTL2, LACTB, LAMA5, LAMC3, LAP3, LARP4B, LENG8, LETM1, LILRA6, LIN7A, LIN9, LIPG, LMNA, LPA, LRG1, LRP1, LRP10, LRP5, LRWD1, LTF, LYRM1, LYST, MACF1, MAEA, MAGI1, MAML3, MAN2B1, MANEAL, MAP1A, MAP1B, MAP2K2, MAP3K9, MAPK9, MARK2, MAST2, MBD1, MCM2, MDC1, MED16, MEGF8, MEX3A, MGAT4B, MID2, MIEF1, MINK1, MKKS, MLXIP, MMP2, MPP7, MRPL14, MSL2, MTRR, MX1, MYBL2, MYLK, MYO18A, MYO1C, MYOF, MYOZ3, NAGA, NBPF10, NBR1, NCBP2, NCKAP1, NCOA3, NCOA4, NCOA7, NCOR1, NCOR2, NDUFA1, NDUFA3, NDUFA8, NF1, NFAT5, NFATC2, NFKB2, NID2, NIN, NKTR, NMD3, NME4, NNT, NOD2, NOL11, NOP53, NOTCH3, NSD1, NUP153, OAS2, OCRL, OGDH, ORAI3, OSGIN1, OSGIN2, OXSR1, P3H1, PACSIN1, PAPPA, PARP9, PATZ1, PBX1, PCCA, PCDHB16, PCGF3, PCSK4, PDIA4, PHF20, PHRF1, PIAS4, PIEZO1, PIGK, PIK3C2B, PIP4K2B, PITPNM1, PLCB1, PLCG1, PLEC, PLEKHA6, PLK3, PLOD3, PLXNA1, PLXNA2, PLXNA3, PLXNB1, POLR2C, POM121, POM121C, POR, PPP1R18, PPP2R2A, PPP3CA, PRKCE, PRKCH, PRR12, PRRC2B, PRRC2C, PSKH1, PSMD3, PTPRJ, PTPRM, PTPRS, QPCT, RAB3GAP2, RABGAP1L, RALB, RALGAPB, RASGRF2, RASGRP3, RASSF7, RB1CC1, RBBP5, RBM15B, RC3H2, RETREG2, RETSAT, REXO1, RGP1, RHOT2, RIN3, RIOK3, RIPK2, RITA1, RNF168, ROR2, RPL3, RPRD2, RRP7A, RTCB, RTN4RL2, RUNX2, S1PR1, SASH3, SBF2, SBNO1, SCAF11, SCAF4, SCFD1, SCRIB, SCYL1, SEMA4D, SEMA5A, SEPHS1, SEPTIN11, SEPTIN9, SERBP1, SERPINA1, SETD1B, SETD3, SETD5, SETX, SF3B2, SGK1, SGPL1, SH3BP4, SH3D19, SH3GL1, SHANK2, SHANK3, SIGLEC14, SLC10A3, SLC16A1, SLC1A1, SLC29A1, SLC2A4RG, SLC35C1, SLC4A2, SLC7A1, SLC9A7, SLK, SMAD2, SMARCC2, SMO, SMTNL1, SNCAIP, SNX18, SOS1, SOX5, SP1, SP2, SP5, SPAG9, SPATA2, SPEN, SPNS1, SRCAP, SRF, SRRM1, SRRM2, SSX2IP, STAB1, STAB2, STARD9, STAT5B, STAU1, STK3, STK4, STMN3, STRN4, SVIL, SYNE1, SYNPO, SYNRG, TACO1, TACR2, TAF2, TAF3, TAOK1, TAP2, TAPBP, TARS2, TBC1D25, TBC1D9B, TBCK, TCF20, TCF7L1, TENT5C, TES, TEX2, TFEB, TGM2, TGOLN2, THSD4, TJP2, TMEM43, TMX4, TNFAIP3, TNKS, TNRC18, TNRC6B, TNS1, TNXB, TOGARAM1, TOX3, TP53I13, TPP1, TREM2, TRIM2, TRIM28, TRIM44, TRIM47, TRIP10, TRIR, TRPC1, TRPM7, TSPAN15, TTC14, TUT4, TYK2, UBAP2L, UBE2G1, UBE2J2, UBE2Z, UBIAD1, UBQLN1, UBR2, UCKL1, UGT2B4, UHMK1, UQCRC2, USP24, USP25, USP34, USP38, VAT1, VCL, VLDLR, VWA5A, WDFY3, WDR24, WNK3, YARS1, YLPM1, YME1L1, YTHDC1, YY1, ZBTB4, ZC3H14, ZDHHC18, ZEB2, ZFHX3, ZFHX4, ZFP36L2, ZFYVE26, ZFYVE9, ZIC1, ZMIZ1, ZNF235, ZNF250, ZNF264, ZNF281, ZNF318, ZNF358, ZNF394, ZNF444, ZNF503, ZNF830, ZNF844, ZNFX1, ZXDB

Column: Data_Sheet_1.XLSX-Sheet1-gene_accession
Caption: Click here for additional data file
Genes (1510): A2M, AACS, AARS1, ABAT, ABCA2, ABCB10, ABCB6, ABCC1, ABCC10, ABCC2, ABCC6, ABCD1, ABCE1, ABCG8, ABHD13, ABHD15, ABHD17B, ABHD2, ABLIM3, ABRAXAS2, ACADS, ACIN1, ACOT4, ACOT8, ACR, ACSL3, ACSM5, ACTN4, ACTR3, ACVR1, ADAMTS1, ADAMTS17, ADAMTS2, ADAMTS4, ADCY9, ADGRA3, ADHFE1, ADM2, ADORA2B, ADRA1A, ADSS1, AEBP1, AFDN, AFF4, AFG3L2, AFP, AFTPH, AGPAT1, AGRN, AGXT2, AHCTF1, AIP, AKAP1, AKAP11, AKAP12, AKAP9, AKT1, ALDH18A1, ALDH1B1, ALDH1L1, ALKBH1, ALPL, ALS2, AMOTL1, ANAPC1, ANAPC2, ANGEL2, ANGPTL4, ANKFN1, ANKRD11, ANKRD12, ANKRD13A, ANKRD17, ANKRD46, ANKRD50, ANLN, ANP32E, AP2A1, AP2A2, AP3M1, APBA3, APBB1, APOB, APOBEC3C, AQP1, AQP9, ARAP1, AREL1, ARFGAP2, ARFGEF1, ARHGAP12, ARHGAP32, ARHGAP35, ARHGAP39, ARHGAP4, ARHGAP45, ARHGAP5, ARHGEF1, ARHGEF10, ARHGEF10L, ARHGEF12, ARHGEF2, ARHGEF40, ARID1A, ARID1B, ARID2, ARL14EP, ARMC9, ARSB, ASCC3, ASH2L, ASPH, ASXL1, ATG14, ATG16L2, ATG2A, ATG2B, ATG7, ATMIN, ATP10D, ATP13A2, ATP23, ATP2A3, ATP2B2, ATP2B4, ATP2C1, ATP5PO, ATP6V0A1, ATP6V0A2, ATP6V1E2, ATP6V1G2, ATP8B2, ATR, ATRN, ATRX, AURKA, AVL9, AVPI1, B2M, B4GALT3, BAG4, BAZ1A, BAZ1B, BAZ2A, BCKDK, BCLAF1, BCOR, BCORL1, BCS1L, BDH1, BFAR, BHMT, BIRC3, BLTP1, BLTP3A, BMP4, BOD1L1, BOLA1, BRAF, BRAP, BRD10, BRD4, BRPF1, BST2, BTAF1, BTD, BTG3, BTN2A1, BUB1B, C11orf68, C19orf44, C1orf53, C1orf74, C2CD2, C2CD2L, C2orf69, C3AR1, C3orf38, C5, C6, C7, C8orf76, C9orf152, C9orf78, CABIN1, CAD, CAMSAP2, CAPG, CAPN5, CARD11, CARD6, CASKIN2, CASP6, CASP8, CC2D1A, CCAR1, CCDC137, CCDC198, CCDC22, CCDC57, CCDC6, CCNE2, CCNI, CCNL1, CCSER2, CD1D, CD248, CD5, CD53, CD55, CD5L, CD82, CDC27, CDC42BPA, CDC42BPB, CDC50A, CDH1, CDH2, CDIP1, CEBPA, CEMIP2, CENPU, CEP104, CEP250, CEP68, CFLAR, CFP, CHD1, CHD4, CHD7, CHD8, CHD9, CHDH, CHM, CHMP4A, CHPF, CHRNA1, CHST1, CHST14, CHST15, CHST4, CHTF18, CIAO2A, CIMAP1C, CIZ1, CLASP1, CLCC1, CLDN23, CLDN5, CLEC11A, CLGN, CLIP1, CLMN, CLPX, CLSTN3, CNOT1, CNOT12, CNST, COBL, COBLL1, COG4, COL4A1, COL5A2, COL6A1, COLEC10, COLEC12, COLGALT1, COLGALT2, COMMD5, COPA, COPS2, CORIN, CORO1B, CPA3, CPE, CPEB4, CPED1, CPS1, CPSF2, CPT2, CPTP, CPXM1, CRAMP1, CREBRF, CRY2, CSPG5, CSPP1, CTDSP1, CTHRC1, CTNNA1, CUL2, CUL7, CUTC, CUX2, CXCR4, CXXC1, CYB5R2, CYFIP2, CYP20A1, CYP2C18, CYP4V2, CYTH2, DAAM2, DAB2, DAB2IP, DAPK1, DAPK2, DAXX, DBNL, DBP, DCAF15, DCAF6, DCLRE1A, DCPH1, DDO, DDR1, DDX23, DDX42, DDX59, DENND1C, DENND2B, DENND4B, DENND4C, DENND5A, DGKE, DGLUCY, DHTKD1, DHX16, DHX30, DHX57, DIAPH1, DICER1, DIDO1, DIP2B, DLD, DLG1, DLG5, DMAC1, DNAJA2, DNAJB5, DNAJC13, DNASE1L1, DNLZ, DNPEP, DOCK9, DOP1B, DPYS, DR1, DRG1, DSP, DTX2, DUSP16, DUSP22, DUSP5, DVL1, DVL3, DYNC1H1, E2F1, E4F1, ECE1, ECHDC2, ECPAS, EDC3, EFL1, EFNB1, EFR3A, EFTUD2, EGFR, EGLN1, EGR3, EHD1, EHD2, EHD4, EIF3A, EIF3C, EIF3D, EIF4EBP2, EIF4G1, EIF4G3, EIF5, ELF1, ELK3, ELMOD3, ELOA, EMILIN1, ENDOG, ENPEP, EOLA2, EP300, EPAS1, EPC2, EPHB1, EPS8L2, ERBB3, ERBIN, ERCC5, ERCC6, ERI1, ERMAP, ERO1B, ERRFI1, ESF1, ESPN, ESRRA, ETHE1, EXOC4, EXOC6, EXOSC2, EXT1, EZH2, F13A1, F8, FAHD2A, FAM13B, FAM168B, FAM171A1, FAM177A1, FAM20C, FAM3B, FARP1, FARSA, FASN, FASTKD1, FBLIM1, FBLN2, FBXL19, FBXL6, FBXL8, FBXO2, FBXO25, FBXO34, FBXO5, FCGR2A, FCN2, FDFT1, FERMT1, FEZ1, FGD2, FGFR4, FHOD1, FHOD3, FIBP, FIGN, FIGNL1, FLAD1, FLCN, FLII, FLNB, FLOT2, FNBP1, FOXN3, FOXO1, FOXP3, FRY, FRYL, FRZB, FST, FTCD, FUCA2, FUT4, FZD3, G0S2, GAA, GAK, GALM, GALNT11, GANAB, GAS2L1, GATAD1, GATD1, GBA2, GBP1, GCAT, GCGR, GCLC, GCN1, GDF15, GFUS, GGCX, GGT5, GIMAP5, GLCE, GLTP, GLUD2, GMEB1, GNL2, GOLGA2, GOLGA4, GOLGA6L9, GOLPH3L, GON4L, GOSR2, GPAM, GPATCH4, GPBP1L1, GPC1, GPR135, GPS1, GPT, GPT2, GPX7, GRHL1, GSN, GSPT2, GSR, GTF2IRD1, GTF2IRD2B, GTF3C4, GTF3C5, GUSB, GYS2, H6PD, HACL1, HADH, HAUS3, HAUS4, HDAC6, HDAC7, HDGFL2, HDLBP, HEATR5A, HEATR5B, HEG1, HELZ2, HERC2, HERPUD2, HEXIM1, HHAT, HHIPL1, HIF1AN, HIPK1, HIVEP1, HIVEP2, HK1, HKDC1, HLF, HMGCS1, HNRNPU, HPS3, HPS6, HSD17B4, HSPBP1, HSPH1, HTT, HUWE1, HYKK, ICE2, ICOSLG, IDH3B, IDS, IFRD2, IFT122, IFT88, IGFBP5, IGFBP6, IK, IKBIP, IL6R, ING1, ING2, INPPL1, INTS1, INTS10, INTS15, INTS3, INTS4, INTS5, IP6K1, IP6K2, IPO4, IPO7, IQGAP1, IQGAP2, IRAK2, IRF2BP1, IRF5, IRF7, ITGB5, ITGB7, ITPR2, ITSN1, ITSN2, JADE2, JAK3, JARID2, JCAD, JMJD1C, JPT2, KANSL1, KAT2B, KAT6A, KAT6B, KBTBD2, KCNJ5, KCTD17, KCTD6, KDM3A, KDM4A, KDM4B, KDM5C, KDM6B, KEAP1, KHDRBS3, KIAA0930, KIAA1217, KIAA1671, KIAA2013, KIF13B, KIF22, KIF2A, KIF3B, KIF5B, KIF7, KIFC2, KLB, KLF10, KLF13, KLF4, KLHL18, KLHL20, KLHL24, KLHL5, KMT2C, KMT2E, KMT5A, KMT5B, KNDC1, KPNB1, KRI1, L3MBTL2, LACTB, LAMA5, LAMB1, LAMB2, LARGE1, LARP4, LARP4B, LCMT2, LCP2, LENG1, LGR5, LIG3, LIMD1, LIMK2, LIN7B, LIPG, LMF2, LMNB1, LMO7, LMTK2, LOXL2, LOXL3, LPCAT1, LRATD2, LRFN3, LRIG1, LRP1, LRP10, LRP5, LRPPRC, LRRC1, LRRC37B, LRRC8C, LRRC8E, LRWD1, LTB4R, LTV1, LUC7L, LUC7L3, LUM, LURAP1L, LYPLA1, LZTS3, MAB21L4, MACF1, MACO1, MADD, MAF, MAFB, MAGED1, MAGI3, MAML1, MAN2B2, MANEA, MAP1B, MAP1S, MAP2, MAP2K1, MAP3K10, MAP3K2, MAP3K3, MAP3K5, MAP4, MAP4K3, MAP4K4, MAP7D1, MAP7D3, MAPK7, MARCHF8, MARCKSL1, MARF1, MARK3, MARK4, MARS1, MARS2, MASP2, MBD4, MBD5, MCEE, MCM3, MCM7, MCRS1, MDC1, MDN1, ME2, MED12, MED13, MED15, MED28, MED9, MERTK, METAP2, METTL17, METTL6, MEX3C, MFAP1, MFAP4, MFN2, MGAT2, MGLL, MICAL1, MID2, MKI67, MKLN1, MLEC, MLH3, MLYCD, MMP9, MOB1A, MORN1, MROH1, MRPL28, MRPL34, MRPL55, MRPS28, MRPS30, MRPS31, MRPS34, MRPS7, MSH6, MSL2, MTCL1, MTFR2, MTG2, MTHFD1L, MTMR4, MUS81, MVD, MVP, MX1, MYBL2, MYCBP2, MYO1B, MYO1C, MYO1D, MYO1F, MYO6, MYRF, NAAA, NACC2, NAGLU, NAGS, NAT10, NCAPD2, NCAPD3, NCAPH2, NCDN, NCF1, NCKAP1, NCKIPSD, NCOA1, NCOA2, NCOA5, NCOR1, NDE1, NDST1, NECTIN2, NEK4, NEK7, NEMP1, NFIX, NFX1, NGLY1, NHSL1, NHSL2, NID1, NINL, NKAP, NKTR, NLN, NMI, NMNAT1, NNT, NODAL, NOL11, NOL4L, NOLC1, NOP2, NOS1AP, NOS2, NOTCH1, NOTCH2, NOTCH3, NOTCH4, NPAS2, NPAT, NPC1L1, NPFF, NR0B2, NR1H4, NRDC, NRP2, NRROS, NSD3, NSDHL, NSUN5, NT5E, NTHL1, NUDCD1, NUDT22, NUP155, NUP188, NUP210, NUP214, NVL, OAS3, OGFRL1, OLFML2A, OLFML2B, OPLAH, OR2A7, OSBP, OSBPL2, OSBPL8, P2RY2, P4HA1, PACS1, PAIP2, PAK1, PAK4, PALM3, PALS2, PAPSS2, PAQR9, PARD6A, PARP12, PARP3, PARP9, PARPBP, PARVG, PATJ, PATL1, PAX6, PCDH1, PCDHB14, PCED1A, PCGF6, PCNT, PCNX4, PCSK9, PCYOX1, PDCD11, PDCL3, PDE1A, PDE4DIP, PDGFRB, PDIA4, PDZD8, PER2, PEX1, PEX6, PFDN2, PFKFB3, PGAP6, PGM2, PHF12, PHF20, PHF21A, PHF3, PHF5A, PHKB, PHKG2, PHRF1, PHYH, PHYHD1, PI4K2B, PIAS3, PIAS4, PIDD1, PIEZO1, PIK3C2B, PIM1, PITPNM1, PITX1, PJA2, PKD1, PKD2, PKLR, PKN1, PKN3, PKP4, PLA2G4C, PLCD3, PLD1, PLEC, PLEKHF2, PLEKHG3, PLEKHH3, PLK3, PLS3, PLXNB2, PLXNB3, PLXND1, PNN, PNPLA2, PNPLA6, PNPLA7, POFUT4, POGZ, POLG, POLH, POLK, POLR1B, POLR2B, POLR2C, POLRMT, POMGNT1, POMGNT2, PPP1R12A, PPP1R13B, PPP1R15A, PPP1R18, PPP1R26, PPP1R37, PPP1R3C, PPP2R2A, PPP2R5B, PPP3CB, PPP4R3A, PPP6R2, PRDM16, PRDM4, PRELP, PRKD2, PRKDC, PRMT2, PRMT3, PRMT6, PRMT7, PROCR, PRODH2, PRORP, PROX1, PRPF19, PRPF3, PRPF8, PRPS2, PRRC2C, PSEN2, PSIP1, PSKH1, PSMB6, PSMC3, PSMD10, PSMD11, PSMD2, PSMD3, PSMG1, PSMG4, PTK2, PTPA, PTPN23, PTPRJ, PTPRK, PUM1, PWWP2B, PXDN, PYGB, PYGL, PYM1, QARS1, QDPR, QRSL1, QSER1, RAB20, RAB29, RAB3IL1, RABEP1, RABL6, RAI1, RALGAPA2, RALY, RAMP3, RANBP2, RANBP3L, RANBP9, RARA, RASEF, RBBP6, RBIS, RBM15, RBM25, RBM27, RBM33, RBM47, RBM48, RCBTB1, RECQL, RELN, REPIN1, RERE, RETREG2, RFWD3, RGL3, RGS1, RHBDF2, RHOT1, RHOT2, RILPL1, RIPK2, RIPK4, RIT1, RLF, RNASE6, RNF113A, RNF168, RNF19B, RNF208, RNF213, RNF216, RNF31, RNF38, RNF44, RNF6, RNPEP, ROCK1, RORC, RPA2, RPAP3, RPF2, RPGRIP1L, RPL3, RPP38, RPS20, RPUSD2, RRAGC, RRAGD, RREB1, RRP9, RSPRY1, RTF1, RUNX1, RUSC1, RWDD2B, S100A7, SAC3D1, SACK1H, SAFB2, SALL1, SAMD4B, SAP30BP, SARDH, SAYSD1, SBF1, SCAF11, SCAP, SCFD2, SCRN3, SDF2L1, SDSL, SEC16A, SEC23A, SEC24C, SEL1L, SEL1L3, SELENON, SEMA3F, SEMA4C, SEMA6A, SENP6, SENP7, SEPTIN11, SEPTIN2, SEPTIN6, SERINC1, SERPINB8, SERTAD1, SESN1, SETBP1, SETD1B, SETD5, SETDB1, SF3A1, SFSWAP, SFXN1, SFXN4, SGCE, SGPL1, SGSH, SGSM2, SH2B1, SH2B3, SH3BP4, SH3D19, SH3GL1, SH3PXD2A, SH3RF3, SHANK3, SHH, SHISA5, SHMT1, SHROOM3, SIN3B, SIPA1L1, SIPA1L2, SIRT3, SIX4, SIX5, SKAP2, SKIC2, SLAMF8, SLC12A8, SLC13A3, SLC16A3, SLC20A2, SLC22A11, SLC25A11, SLC25A23, SLC25A28, SLC25A33, SLC25A38, SLC26A6, SLC27A1, SLC27A4, SLC27A5, SLC2A10, SLC2A5, SLC30A6, SLC30A9, SLC31A2, SLC33A1, SLC35B1, SLC35E1, SLC38A10, SLC38A5, SLC39A14, SLC41A2, SLC46A3, SLC47A1, SLC4A1AP, SLC4A2, SLC5A10, SLC60A2, SLC6A1, SLC6A12, SLIT3, SLX4, SMAD1, SMARCA2, SMARCAL1, SMARCC1, SMARCC2, SMC1A, SMC2, SMC6, SMG1, SMIM15, SMO, SMOC1, SMPD1, SMPDL3A, SNAP29, SNRNP200, SNRNP35, SNRNP70, SNRPA, SNUPN, SON, SORBS1, SORL1, SOS1, SOX5, SOX9, SP100, SP3, SPAG5, SPARCL1, SPATA2L, SPATA7, SPIDR, SPINT1, SPINT2, SPNS1, SPRYD4, SPTAN1, SPTBN1, SPTBN2, SRCAP, SRD5A1, SREBF1, SREBF2, SREK1, SRF, SRPK2, SRRM1, SRRM2, SSH1, SSR2, SSRP1, STAC, STAG1, STARD9, STAT2, STIM2, STK11, STK40, STN1, STRAP, STT3A, STX5, SUGP2, SULF1, SULF2, SUN1, SUN2, SUPT6H, SVIL, SWSAP1, SYDE1, SYF2, SYNE1, SYNE2, TAB2, TAB3, TACO1, TADA2B, TADA3, TAF1C, TAF2, TAF6L, TAF7, TANGO6, TAOK3, TAP1, TAP2, TAPBP, TAPT1, TARS2, TASOR2, TBC1D2, TBC1D22A, TBC1D25, TBC1D4, TBC1D8, TBX3, TCF19, TCIRG1, TDRD7, TEDC1, TENT5A, TES, TET2, TEX2, TFEB, TFIP11, TGFB1I1, TGS1, THBS2, THRAP3, THSD1, THUMPD3, TICAM1, TIMELESS, TIPARP, TLE1, TLN1, TLNRD1, TMEM106C, TMEM116, TMEM119, TMEM131, TMEM168, TMEM177, TMEM183A, TMEM245, TMOD1, TMOD3, TMPRSS6, TMUB1, TNC, TNFRSF1A, TNPO2, TNRC6C, TNS1, TNS2, TNXB, TOB1, TOGARAM1, TOMM22, TOMM34, TONSL, TOP1, TOP2B, TOX4, TP53, TP53BP1, TP53BP2, TPCN1, TPD52L1, TPGS1, TPPP2, TPRG1L, TPX2, TRAF3, TRAF4, TRAF6, TRAPPC14, TREM2, TRIM21, TRIM26, TRIM33, TRIM5, TRIM56, TRIO, TRIP12, TRIT1, TRMT1, TRMT10B, TRMT10C, TRMT11, TRRAP, TSC1, TSC22D2, TSEN54, TSFM, TSLIG3A, TSPYL1, TSPYL4, TSR3, TTC1, TTC17, TTC9C, TTLL12, TTLL5, TUBGCP6, TUSC2, TUT1, TXNDC15, U2AF1L4, U2AF2, UACA, UBA7, UBE2V2, UBE3C, UBE4B, UBL7, UBN1, UBQLN2, UBR4, UBTD2, ULK1, UPB1, USP19, USP2, USP21, USP25, USP34, USP35, USP5, USP9X, UTP11, UTP20, UTP3, VAC14, VAT1, VCAN, VCP, VIRMA, VLDLR, VMA22, VNN1, VPS13B, VPS13D, VPS26B, VPS35, VPS37C, VPS4A, VPS50, VSIG4, VWA5A, WAPL, WDR18, WDR25, WDR26, WDR33, WDR73, WNK1, WNT5A, WNT6, XAB2, XPO1, XPO6, XYLT2, YBEY, YTHDF1, ZBED4, ZBTB1, ZBTB17, ZBTB2, ZBTB21, ZBTB38, ZBTB4, ZC3H13, ZC3H15, ZC3H18, ZC3H3, ZC3H7B, ZCCHC14, ZDHHC16, ZDHHC24, ZDHHC5, ZFHX3, ZFHX4, ZFP41, ZFP64, ZFR, ZFYVE1, ZHX2, ZHX3, ZKSCAN5, ZMIZ1, ZMYM6, ZMYND8, ZNF121, ZNF133, ZNF143, ZNF160, ZNF202, ZNF205, ZNF217, ZNF219, ZNF227, ZNF230, ZNF235, ZNF254, ZNF263, ZNF274, ZNF281, ZNF282, ZNF283, ZNF292, ZNF296, ZNF317, ZNF319, ZNF337, ZNF33B, ZNF346, ZNF358, ZNF362, ZNF404, ZNF408, ZNF429, ZNF473, ZNF513, ZNF516, ZNF532, ZNF550, ZNF551, ZNF557, ZNF561, ZNF57, ZNF570, ZNF574, ZNF580, ZNF584, ZNF587, ZNF592, ZNF609, ZNF623, ZNF639, ZNF652, ZNF674, ZNF675, ZNF687, ZNF691, ZNF697, ZNF714, ZNF766, ZNF768, ZNF777, ZNF786, ZNF79, ZNF91, ZNHIT1, ZNHIT2, ZSCAN16, ZSCAN29, ZSCAN9, ZSWIM8, ZXDC
